Paper: PMC10685089
Gene lists read by software from the paper's tables and supplementary files (Rummagene). Names were converted to human gene symbols, whatever the organism studied; row order is not kept.

Column: MCO2-4-e421.nxml--Metabolic_enzyme
Caption: Benitrobenrazide, an innovative selective HK**2**  Nuclear metabolic enzymes, their roles, and drugs in cancerHK2PFK1GAPDHPFKFB4PKM2LDHFumaraseFBP
Genes (5): GAPDH, HK2, PFKFB4, PFKM, PKM
